Paper: PMC11610135
Gene lists read by software from the paper's tables and supplementary files (Rummagene). Names were converted to human gene symbols, whatever the organism studied; row order is not kept.

Column: thnov14p7088s1.pdf-0-ABCD1
Genes (29): ACOT8, CD74, CYP2A13, ABHD6, AKR1C4, ABHD12, ALOX15B, ALOX5, ATP6V1B1, AKR1C3, ACOX1, AKR1B1, ABCD2, ACAA1, ALOX12, ANXA1, CYP1A2, AVPR1A, AWAT1, ALOX15, CBR1, ALOXE3, CYP1A1, AVP, AKR1C2, CYP1B1, ALOX12B, AKR1C1, CES2

Column: thnov14p7088s1.pdf-0-CYP2A6
Genes (28): CYP2C9, DAGLA, CYP4F12, CYP4F3, CYP2C18, DECR1, CYP2B6, EDN2, DEGS1, CYP2J2, CYP2F1, CYP2D7, DECR2, CYP4F11, CYP4F8, CYP2C19, CYP4Z1, DAGLB, CYP4A22, EDN1, CYP2E1, CYP2D6, CYP2U1, CYP4A11, CYP4F2, CYP2C8, CYP2S1, CYP2A7

Column: thnov14p7088s1.pdf-0-ELOVL1
Genes (25): GSTP1, GSTM2, ELOVL3, ELOVL5, GPX1, FAAH, PIBF1, FAAH2, MIF, FADS3, HPGDS, GSTA1, FABP5, FADS2, GSTM1, ELOVL4, EPHX1, MGLL, IL1B, FADS1, ELOVL6, ELOVL7, GPX4, HPGD, ELOVL2

Column: thnov14p7088s1.pdf-0-PLA2G10
Genes (29): PTGIS, PRXL2B, PTGS2, PTGES, SCD5, TNFRSF1A, PTGS1, PLA2G3, SIRT1, SCD, PLA2G4F, PTGDS, PLA2G4A, SCP2, PLA2G2F, PTGES2, ECI1, ACADM, PTGR2, PLAA, PLA2G4B, TBXAS1, PTGES3, PNPLA8, PTGR3, PLA2G4C, PTGR1, ACADL, HADHA

Column: thnov14p7088s1.pdf-0-HADHB
Genes (8): HSD17B4, ACADVL, ACADS, HADH, ECHS1, ACSM6, ACSL1, ACSM3

Column: thnov14p7088s1.pdf-1-Unnamed_1
Genes (16): ZNF638, PPP5C, EBP, PPIL3, PIP, YIPF4, PEF1, S100A9, CPNE3, CYP27A1, FUT1, TMOD1, SRSF11, PPP1R7, TUBA4A, POLR2A

Column: thnov14p7088s1.pdf-2-FXN
Genes (13): RBMS1, CPSF3, ADAR, HSPA8, LPP, NCSTN, MRPL39, TIPRL, ABRA, UBAP2, VIM, PQBP1, AGRN

Column: thnov14p7088s1.pdf-3-RAB6D
Genes (17): DCD, TSFM, PPCS, EIF3M, FAHD1, RAB1B, H2AX, CYB5B, MDN1, MTAP, DRG2, PPIL1, MCCC1, SURF4, STON2, DSG1, DNPH1

Column: thnov14p7088s1.pdf-4-DSC1
Genes (12): NRAP, RPS26, COMT, LSM8, MAIP1, SSR3, SARS2, SNRPD1, HINT2, SKIC8, DUT, GATD3
